Gene lists read by software from the paper's tables and supplementary files (Rummagene). Names were converted to human gene symbols, whatever the organism studied; row order is not kept.

Genes (35): AGR2, AGR3, AR, B3GNT5, BCL11A, C5AR2, CA12, CHODL, CLCN4, CXXC5, EN1, ESR1, FAM171A1, FBP1, FOXA1, FOXC1, GATA3, HAPLN3, HORMAD1, MLPH, PPP1R14C, PRR15, PSAT1, RGMA, RHOB, ROPN1, SFT2D2, SLC44A4, SLC7A8, SPDEF, SRSF12, TBC1D9, TFF3, UGT8, VGLL1
Column: v1.xml-TABLE_4-Unnamed_0

Genes (43): AADAT, ASB12, ASPN, CCL13, CENPW, COL9A3, CPA4, CXXC5, DCLRE1C, DNAJB11, DPF3, ERBB2, ESR1, GZMB, HAPLN3, HDAC2, IL22RA2, ITGB5, KCNS1, LYAR, LYPD1, MISP3, MMP12, MMS22L, PCDHB9, PDIA5, PGAP3, PLCG2, PML, PPP1R14C, PTCHD1, RAD51AP2, RPL39L, SIX3, SLC15A1, SLC38A3, SLC6A11, TLX1, TMEM217, TRPV6, UBASH3B, ZIC1, ZNF883
Column: v1.xml-TABLE_5-Unnamed_0

Paper: PMC9386692
